Paper: PMC12623906
Gene lists read by software from the paper's tables and supplementary files (Rummagene). Names were converted to human gene symbols, whatever the organism studied; row order is not kept.

Column: 41598_2025_Article_23881.nxml-Table_5-ID; 41598_2025_Article_23881.nxml-Table_9-ID
Genes (8): F8, F2, F3, F5, F7, F10, ATP5PF, F9

Column: 41598_2025_Article_23881.nxml-Table_6-ID; 41598_2025_Article_23881.nxml-Table_10-ID
Genes (10): F2, F8, F5, F12, F3, ATP5PF, F9, F11, F7, F10
